Gene lists read by software from the paper's tables and supplementary files (Rummagene). Names were converted to human gene symbols, whatever the organism studied; row order is not kept.

Genes (7): ARG1 CDC25B CTSW HSPA2 INHBB LY6E TNFRSF9
Column: jitc-12-8-s001.xlsx-Supplementary_table4-Unnamed_1

Paper: PMC11367339
